Paper: PMC5760082
Source: Rummagene, which extracts columns of genes from supplementary tables. Genes are given as human symbols even where the study used another organism, and not in the table's order.

Column: pgen.1007142.s026.docx-0-S5_Table_Top_200_genes_based_on_IGSP_integrated_scoring_for_the_case-control_WES_study_of_CHD_in_22q11_2DS_1
Caption: **S5**  Top 200 genes based on IGSP integrated scoring for the case-control WES study of CHD in 22q11.2DS.(DOCX)  Click here for additional data file
Genes (200): ACAN, ACHE, ACVRL1, ADAM15, ADAM23, ADAMTS9, ADGRA2, AGTR2, ALDH3A1, ALX1, ANGPTL3, ARHGEF15, ASPH, ATP2B2, ATP7A, ATR, AURKB, AXIN1, BBS2, BDNF, BEST2, BICRAL, BMP2, BMP7, BMPR1A, BOC, BRCA1, BRCA2, BRD7, BUB1B, CACNA1A, CACNA1B, CACNA1C, CACNA1S, CALR, CCN1, CDC7, CDH5, CDON, CELSR1, CEP290, CLIP3, COL11A1, COL12A1, COL1A1, COL1A2, COL5A3, COMP, CRIM1, CRYBG1, CSRP3, CST3, CTNNA1, CUL9, CYP7A1, DAG1, DCHS1, DDB1, DICER1, DVL2, ECE1, ECE2, EGFR, EIF2AK3, ELP1, EMX2, EPN2, ERBB2, ERBB3, ESPL1, EVPL, EYA1, F7, FBN2, FGF8, FGFR1, FGFR2, FOXA1, FZD7, GATA4, GJA1, GLI2, GLMN, GPX1, HGS, HIF1A, HNF4A, HOXB13, HSPA4, HSPG2, IGF1, ITGA5, ITPR3, JAG1, JPH3, JUP, KAT2A, KDR, KIF1B, KIF20B, KRT1, KRT2, LAMA1, LAMA3, LAMA5, LAMB2, LAMB3, LAMC2, LEF1, LGR5, LMO7, LMX1B, LRP6, LRRK2, MAML3, MAP2K1, MAP3K4, MAP4K4, MAPT, MCM4, MDFI, MECOM, MEF2C, MEGF11, MGRN1, MKKS, MMUT, MUSK, MYOG, NEUROD2, NF1, NGFR, NKX2-5, NOX4, NPHP4, NRG1, NRP1, NRXN1, NTRK1, NTRK3, PAK2, PARD3, PAX2, PAXIP1, PCSK5, PDE6B, PIK3R4, PKD1, PLCE1, PLOD1, PMM2, POLD1, PREX2, PROS1, PSEN2, RB1, RELN, RET, RIMS1, ROCK2, ROR2, RTN4, RYR2, SCN8A, SCRIB, SEC24B, SEMA3G, SERPINB5, SH3PXD2B, SIL1, SIRT1, SLC8A1, SMPD3, SMTN, SNAI1, SOX2, SPINT2, SRF, SUN1, TAB1, TBX4, TBXT, TCAP, TEK, TERF1, TET1, TGM1, TGM3, TH, TRPV4, TSC1, TSHZ1, TTN, UNC5B, VEGFA, VIL1, WNT3A, WNT5A, WNT9A, XRCC2

Column: pgen.1007142.s026.docx-0-S5_Table_Top_200_genes_based_on_IGSP_integrated_scoring_for_the_case-control_WES_study_of_CHD_in_22q11_2DS_2
Caption: **S5**  Top 200 genes based on IGSP integrated scoring for the case-control WES study of CHD in 22q11.2DS.(DOCX)  Click here for additional data file
Genes (199): ACAN, ACHE, ACVRL1, ADAM15, ADAM23, ADAMTS9, ADGRA2, AGTR2, ALDH3A1, ALX1, ANGPTL3, ARHGEF15, ASPH, ATP2B2, ATP7A, ATR, AURKB, AXIN1, BBS2, BDNF, BEST2, BICRAL, BMP2, BMP7, BMPR1A, BOC, BRCA1, BRCA2, BRD7, BUB1B, CACNA1A, CACNA1B, CACNA1C, CACNA1S, CALR, CCN1, CDC7, CDH5, CDON, CELSR1, CEP290, CLIP3, COL11A1, COL12A1, COL1A1, COL1A2, COL5A3, COMP, CRIM1, CSRP3, CST3, CTNNA1, CUL9, CYP7A1, DAG1, DCHS1, DDB1, DICER1, DVL2, ECE1, ECE2, EGFR, EIF2AK3, ELP1, EMX2, EPN2, ERBB2, ERBB3, ESPL1, EVPL, EYA1, F7, FBN2, FGF8, FGFR1, FGFR2, FOXA1, FZD7, GATA4, GJA1, GLI2, GLMN, GPX1, HGS, HIF1A, HNF4A, HOXB13, HSPA4, HSPG2, IGF1, ITGA5, ITPR3, JAG1, JPH3, JUP, KAT2A, KDR, KIF1B, KIF20B, KRT1, KRT2, LAMA1, LAMA3, LAMA5, LAMB2, LAMB3, LAMC2, LEF1, LGR5, LMO7, LMX1B, LRP6, LRRK2, MAML3, MAP2K1, MAP3K4, MAP4K4, MAPT, MCM4, MDFI, MECOM, MEF2C, MEGF11, MGRN1, MKKS, MMUT, MUSK, MYOG, NEUROD2, NF1, NGFR, NKX2-5, NOX4, NPHP4, NRG1, NRP1, NRXN1, NTRK1, NTRK3, PAK2, PARD3, PAX2, PAXIP1, PCSK5, PDE6B, PIK3R4, PKD1, PLCE1, PLOD1, PMM2, POLD1, PREX2, PROS1, PSEN2, RB1, RELN, RET, RIMS1, ROCK2, ROR2, RTN4, RYR2, SCN8A, SCRIB, SEC24B, SEMA3G, SERPINB5, SH3PXD2B, SIL1, SIRT1, SLC8A1, SMPD3, SMTN, SNAI1, SOX2, SPINT2, SRF, SUN1, TAB1, TBX4, TBXT, TCAP, TEK, TERF1, TET1, TGM1, TGM3, TH, TRPV4, TSC1, TSHZ1, TTN, UNC5B, VEGFA, VIL1, WNT3A, WNT5A, WNT9A, XRCC2

Column: pgen.1007142.s032.docx-0-S11_Table_Curated_genetic_modifier_genes_and_variants_of_CHD_in_22q11_2DS_for_future_validation
Caption: **S11 Table**  Curated genetic modifier genes and variants of CHD in 22q11.2DS for future validation.(DOCX)  Click here for additional data file
Genes (38): ACVRL1, AXIN1, BMP2, BMP7, BMPR1A, CALR, COL1A1, DVL2, ECE1, EGFR, ERBB3, EYA1, FGF8, FGFR1, FZD7, GATA4, GJA1, GLMN, IGF1, JAG1, MDFI, MEF2C, NF1, NGFR, NKX2-5, PAX2, PAXIP1, PCSK5, RB1, ROR2, SNAI1, SOX2, TERF1, TH, VEGFA, WNT3A, WNT5A, XRCC2

Column: pgen.1007142.s023.docx-0-S2_Table_147_putative_CHD_genes_that_can_be_scored_by_network_and_phenotype; pgen.1007142.s023.docx-0-S2_Table_147_putative_CHD_genes_that_can_be_scored_by_network_and_phenotype_1
Caption: **S2**  147 putative CHD genes that can be scored by network and phenotype.Those genes were obtained from Sifrim et al [26].(DOCX)  Click here for additional data file
Genes (50): ADNP, ASXL1, BCOR, CBL, CCBE1, CHST14, CHST3, CITED2, COL3A1, CREBBP, DNAAF4, ESCO2, FGFR2, GJA1, HCCS, IGFBP7, KAT6B, KIF7, KRAS, LEFTY2, LRP2, LTBP3, MAP2K1, MAP2K2, MGAT2, MKKS, MKS1, MYH11, MYH7, NF1, NFATC1, NIPBL, NODAL, NSD1, PEX1, PEX2, PHGDH, PTF1A, RARB, SH3PXD2B, SKI, SMAD4, SMARCA4, SOX2, SOX9, STAMBP, TAB2, TBX1, TBX3, TLL1

Column: pgen.1007142.s023.docx-0-S2_Table_147_putative_CHD_genes_that_can_be_scored_by_network_and_phenotype_2; pgen.1007142.s023.docx-0-S2_Table_147_putative_CHD_genes_that_can_be_scored_by_network_and_phenotype_3
Caption: **S2**  147 putative CHD genes that can be scored by network and phenotype.Those genes were obtained from Sifrim et al [26].(DOCX)  Click here for additional data file
Genes (50): ABCC9, ACTB, ACTC1, ACVR2B, AMER1, BRAF, CEP290, CHD7, COL1A1, CTCF, DHCR7, EFTUD2, EHMT1, EP300, EVC, FBLN5, FOXC1, FOXC2, FOXF1, FTO, GPC3, IRX5, LRP5, MID1, NFIX, NKX2-5, NOTCH1, NR2F2, NRAS, NRXN1, PEX10, PEX26, PKD1, RAB23, RRAS, SHANK3, SHOC2, SMAD2, SMAD3, TBX20, TBX5, TFAP2B, TGFBR1, TGFBR2, TWIST1, UBR1, WNT5A, ZEB2, ZFPM2, ZIC3

Column: pgen.1007142.s023.docx-0-S2_Table_147_putative_CHD_genes_that_can_be_scored_by_network_and_phenotype_4
Caption: **S2**  147 putative CHD genes that can be scored by network and phenotype.Those genes were obtained from Sifrim et al [26].(DOCX)  Click here for additional data file
Genes (46): ACTA2, ARID1A, CCDC40, CFC1, CHRNA1, CHUK, COL2A1, DDX11, EVC2, FBN2, FIG4, FKTN, FLNB, GATA4, GATA6, GLI3, HDAC4, HRAS, JAG1, KDM6A, KMT2D, MED12, MEGF8, MGP, NEK1, NKX2-6, NOTCH2, NPHP3, ODAD3, PEX5, PKD2, PLXND1, PTPN11, RAI1, RIT1, ROR2, SALL1, SALL4, SETBP1, SLC2A10, SMARCA2, SMARCB1, SMARCE1, SOS1, STRA6, ZMPSTE24

Column: pgen.1007142.s023.docx-0-S2_Table_147_putative_CHD_genes_that_can_be_scored_by_network_and_phenotype_5
Caption: **S2**  147 putative CHD genes that can be scored by network and phenotype.Those genes were obtained from Sifrim et al [26].(DOCX)  Click here for additional data file
Genes (47): ACTA2, ARID1A, CCDC39, CCDC40, CFC1, CHRNA1, CHUK, COL2A1, DDX11, EVC2, FBN2, FIG4, FKTN, FLNB, GATA4, GATA6, GLI3, HDAC4, HRAS, JAG1, KDM6A, KMT2D, MED12, MEGF8, MGP, NEK1, NKX2-6, NOTCH2, NPHP3, ODAD3, PEX5, PKD2, PLXND1, PTPN11, RAI1, RIT1, ROR2, SALL1, SALL4, SETBP1, SLC2A10, SMARCA2, SMARCB1, SMARCE1, SOS1, STRA6, ZMPSTE24

Column: pgen.1007142.s024.docx-0-Table_S3_193_putative_schizophrenia_genes_that_can_be_scored_by_network_and_phenotype
Caption: **S3**  193 putative schizophrenia genes that can be scored by network and phenotype.Those genes were obtained from Malacards [57].(DOCX)  Click here for additional data file
Genes (64): APP, BDNF, CACNA1C, CALB1, CHL1, CHRNA4, CNIH1, CNP, CNR1, CNTNAP2, COMT, DBH, DPYSL2, DRD3, DTNBP1, EGR3, ERBB4, FZD3, GABBR1, GABRA4, GABRB1, GAD2, GRIA2, GRIK2, GRIN1, GRIN2C, GSK3B, HCRT, HINT1, HTR1B, HTR2C, HTR3A, HTR6, LRRTM1, MAG, MAP2, MBP, MLC1, NPY, NR4A2, NRG3, NTRK2, PAFAH1B1, PDE4B, PDLIM5, PLA2G6, PLXNA2, PPP1R1B, PPP3CC, PVALB, RELN, SEMA3A, SLC18A1, SLC27A5, SLC6A1, SLC6A2, SLC6A3, SNAP25, SP4, SYN3, TAAR6, TBX1, UHMK1, VIPR2

Column: pgen.1007142.s024.docx-0-Table_S3_193_putative_schizophrenia_genes_that_can_be_scored_by_network_and_phenotype_1
Caption: **S3**  193 putative schizophrenia genes that can be scored by network and phenotype.Those genes were obtained from Malacards [57].(DOCX)  Click here for additional data file
Genes (65): APP, BDNF, CACNA1C, CALB1, CHL1, CHN2, CHRNA4, CNIH1, CNP, CNR1, CNTNAP2, COMT, DBH, DPYSL2, DRD3, DTNBP1, EGR3, ERBB4, FZD3, GABBR1, GABRA4, GABRB1, GAD2, GRIA2, GRIK2, GRIN1, GRIN2C, GSK3B, HCRT, HINT1, HTR1B, HTR2C, HTR3A, HTR6, LRRTM1, MAG, MAP2, MBP, MLC1, NPY, NR4A2, NRG3, NTRK2, PAFAH1B1, PDE4B, PDLIM5, PLA2G6, PLXNA2, PPP1R1B, PPP3CC, PVALB, RELN, SEMA3A, SLC18A1, SLC27A5, SLC6A1, SLC6A2, SLC6A3, SNAP25, SP4, SYN3, TAAR6, TBX1, UHMK1, VIPR2

Column: pgen.1007142.s024.docx-0-Table_S3_193_putative_schizophrenia_genes_that_can_be_scored_by_network_and_phenotype_2; pgen.1007142.s024.docx-0-Table_S3_193_putative_schizophrenia_genes_that_can_be_scored_by_network_and_phenotype_3
Caption: **S3**  193 putative schizophrenia genes that can be scored by network and phenotype.Those genes were obtained from Malacards [57].(DOCX)  Click here for additional data file
Genes (65): ADRA1A, ADRA2A, AKT1, ANK3, APOD, ARVCF, BMAL1, C9orf72, CACNG2, CALB2, CD40LG, CHI3L1, CHRM1, CHRNA7, CHRNB2, CIT, CNIH2, CPLX2, DISC1, DRD1, FOLH1, FXYD6, GABRA5, GABRB3, GNB3, GRIN2A, GRIN3B, GRM2, GRM5, HRH3, HTR1D, IL2RB, IMPA2, INS, MAP6, MC4R, MEGF10, MOBP, MTHFR, NDUFV2, NMBR, NOS1, NOTCH4, NPAS2, NPAS3, NRG1, NRGN, NRXN1, PICK1, PSAT1, RGS4, RTN4, SELENBP1, SHANK3, SLC17A7, SLC1A2, SLC6A4, SLC6A5, SLC6A9, SMARCA2, ST8SIA2, TACR3, TDO2, TIMELESS, TPH1

Column: pgen.1007142.s024.docx-0-Table_S3_193_putative_schizophrenia_genes_that_can_be_scored_by_network_and_phenotype_4; pgen.1007142.s024.docx-0-Table_S3_193_putative_schizophrenia_genes_that_can_be_scored_by_network_and_phenotype_5
Caption: **S3**  193 putative schizophrenia genes that can be scored by network and phenotype.Those genes were obtained from Malacards [57].(DOCX)  Click here for additional data file
Genes (63): ADORA2A, ATP2A2, CALY, CCK, CCKAR, CRP, CYP1A2, DAO, DLG3, DLG4, DNMT1, DRD2, DRD4, DRD5, ECSCR, FEZ1, GABRG2, GAD1, GAP43, GNAL, GRIA1, GRIA3, GRIA4, GRID1, GRIK1, GRIK3, GRIK4, GRIK5, GRIN2B, GRM1, GRM3, GRM4, HRH2, HTR1A, HTR2A, HTR7, KCNN3, MAOA, MAOB, MED12, NCS1, NTF3, NTS, PAX6, PCNT, PIK3C3, PIP4K2A, PLA2G4A, PRL, PRODH, QKI, RTN4R, SLC17A6, SLC18A2, SLC1A1, SLC1A3, SRR, SST, TH, TPH2, ULK4, WWC1, ZDHHC8
